Paper: PMC9483783
Source: Rummagene, which extracts columns of genes from supplementary tables. Genes are given as human symbols even where the study used another organism, and not in the table's order.

Column: main.nxml--Gene_RefSeq
Genes (11): RPS18, LMX1B, DMP1, ADAMTS7, DSPP, GAPDH, CHRNB2, ACTB, CNR2, CNR1, CHRM4
